Paper: PMC12191550
Gene lists read by software from the paper's tables and supplementary files (Rummagene). Names were converted to human gene symbols, whatever the organism studied; row order is not kept.

Column: cimb-47-00476.nxml-Table_5-Gene
Genes (12): MT-ATP6, MT-ATP8, MT-CO1, MT-CO2, MT-CO3, MT-ND1, MT-ND2, MT-ND3, MT-ND4, MT-ND4L, MT-ND5, MT-ND6
